Paper: PMC12828390
Source: Rummagene, which extracts columns of genes from supplementary tables. Genes are given as human symbols even where the study used another organism, and not in the table's order.

Column: main.nxml-Table_2-Gene
Genes (12): GCK G6PC1 SOCS3 GYS2 FASN PCK2 PCK1 FBP2 FBP1 STAT3 SLC2A2 JAK2
